Paper: PMC9279371
Source: Rummagene, which extracts columns of genes from supplementary tables. Genes are given as human symbols even where the study used another organism, and not in the table's order.

Column: 41467_2022_31748_MOESM13_ESM.xlsx-Fig_9-Symmetry_type; 41467_2022_31748_MOESM8_ESM.xlsx-Supplementary_Data_5-Unnamed_3
Caption: Soure Data
Genes (6): C4A DIO2 C2 C7 C5 C3
